Gene lists read by software from the paper's tables and supplementary files (Rummagene). Names were converted to human gene symbols, whatever the organism studied; row order is not kept.

Genes (8): CSF1, HGF, IL15, IL17A, IL27, IL6, OSM, VEGFA
Column: ofaf139.nxml-Table_1-Cytokine

Paper: PMC11953020
